Paper: PMC12420623
Gene lists read by software from the paper's tables and supplementary files (Rummagene). Names were converted to human gene symbols, whatever the organism studied; row order is not kept.

Column: fimmu-16-1612723.nxml-Table_2-Related_gene
Genes (6): FASN HDAC1 ADAR HDAC3 KLF5 STAT3
